Paper: PMC10548463
Source: Rummagene, which extracts columns of genes from supplementary tables. Genes are given as human symbols even where the study used another organism, and not in the table's order.

Column: Table2.xlsx-Supplementary_table_2-Supplementary_table_2_Variants_frequency_among_molecular_investigations_Abbreviations_ES_Exome_sequencing_GS_Genome_sequencing
Caption: Click here for additional data file
Genes (315): ABCA3, ABCC2, ACADM, ACTG2, ACY1, ADAMTSL2, ADAT3, ADCY5, ADGRG1, AGL, AIRE, ALDH7A1, ALKBH8, ANK2, ANKRD11, ANTXR2, AP3B1, AP4S1, APOB, ARG1, ARID1B, ARSA, ASH1L, ASL, ASPM, ASXL3, ATM, ATP6AP2, ATP6V1B1, ATP7B, AVPR2, BBS10, BCKDHB, BCL11B, BEST1, BRCA1, BRCA2, BTK, C12orf57, C3, CA2, CAPN3, CBL, CBS, CC2D2A, CCN6, CDK10, CDKL5, CDKN1C, CFH, CHD7, CHD8, CHST3, CKAP2L, CLCN2, CLN5, CLPB, COL11A1, COL11A2, COL1A1, COL4A3, COL6A2, COLEC11, COQ8A, COQ8B, CREBBP, CSF1R, CTCF, CYP11B1, CYP1B1, CYP21A2, DDC, DDX3X, DEPDC5, DMD, DNAH11, DNAJC12, DNMT3A, DPYS, DSG1, DST, DYM, EDA, EEF1A2, EP300, ESCO2, EXOSC9, EXT1, EXT2, F7, FAM149B1, FAM20A, FANCG, FBN1, FBXW11, FGFR2, FGFR3, FIBP, FKBP10, FLNA, FMR1, FN1, FOXA2, FRAS1, FUT8, G6PD, GABRA2, GALC, GALNS, GALT, GBA1, GCK, GDF5, GLI2, GLI3, GNAO1, GNPAT, GNPTAB, GORAB, GP9, HBB, HEXB, HIVEP2, HNF1B, HSD17B4, HSPG2, IFT122, IFT140, IFT57, IGF1R, IGHMBP2, IGSF1, INF2, INPP5E, IQSEC2, IRF2BPL, ISCA2, ITPA, IVD, KARS1, KCNMA1, KCNQ1, KCNQ2, KDM5A, KIF7, KLF11, KMT2A, KMT2C, L1CAM, LDLR, LIFR, LMNA, LPIN1, LRP2, LTBP3, LZTR1, MACF1, MAFB, MAGEL2, MAPK8IP3, MAT1A, MATN3, MBOAT7, MBTPS1, MCCC2, MECP2, MED12, MED25, MEFV, MFN2, MMP13, MMUT, MPDZ, MRPL44, MT-CO3, MTMR2, MYH6, MYO5B, MYO7A, NAA15, NCF4, NDUFAF5, NDUFV1, NEB, NF1, NFIX, NKX6-2, NOTCH1, NOTCH3, NPHP4, NPHS1, NPHS2, NR2F1, NR3C1, NR5A1, NSD1, OTC, OTOG, P4HTM, PACS1, PAH, PCCA, PCCB, PCNT, PDHA1, PGAP3, PHIP, PIBF1, PIEZO1, PIEZO2, PKD1, PKD2, PKHD1, PLA2G6, PLG, PLK4, POGZ, POLG, POLR3A, POMGNT1, PPP1R12A, PPP2CA, PREPL, PRF1, PRODH, PSAP, PSTPIP1, PTF1A, RAB27A, RETREG1, RHOBTB2, RPGRIP1, SCLT1, SCN2A, SCN8A, SCN9A, SCNN1A, SCNN1B, SERAC1, SETD1A, SETD1B, SGSH, SHANK3, SIL1, SIX1, SLC12A1, SLC19A3, SLC1A4, SLC24A5, SLC25A42, SLC26A3, SLC26A4, SLC35A3, SLC39A4, SLC4A1, SLC7A7, SORD, SOX4, SOX5, SOX9, SP7, SPART, SPR, SPTA1, SPTAN1, SPTB, SRD5A2, STAT1, SUN1, SYT1, TBC1D20, TBC1D23, TBCE, TBCK, TBX5, TCF20, TCOF1, TDRD7, TGM5, TINF2, TMC1, TMEM106B, TNNI3, TRIO, TRIP12, TRMT10A, TRPC6, TRPM6, TRPV4, TRRAP, TSC1, TSC2, TTC5, TTN, TUSC3, TWIST1, UBE4A, UGT1A1, UQCRH, USP18, USP9X, VAX1, VHL, VPS33A, WDR35, WDR4, WDR45B, WDR62, WDR73, WNK1, WT1, WWOX, ZMIZ1, ZMYND11, ZNF142

Column: Table1.xlsx-Supplementary_table_1-Unnamed_11
Caption: Click here for additional data file
Genes (169): ABCA3, ABCC2, ACY1, ADAT3, AGL, AIRE, ALDH7A1, ALKBH8, ANKRD11, ANTXR2, AP3B1, ARID1B, ASL, ASPM, ASXL3, ATM, ATP7B, BBS10, BCKDHB, BRCA1, BRCA2, BTK, C12orf57, C3, CA2, CAPN3, CBS, CC2D2A, CCN6, CDK10, CHD7, CHD8, CLCN2, COL11A2, COL1A1, COL6A2, COLEC11, COQ8A, COQ8B, CREBBP, CSF1R, CYP11B1, CYP1B1, CYP21A2, DDC, DDX3X, DEPDC5, DMD, DNAH11, DNAJC12, DPYS, DSG1, DST, DYM, EDA, EP300, ESCO2, EXT2, F7, FAM20A, FBN1, FGFR2, FGFR3, FKBP10, FMR1, G6PD, GALC, GALNS, GALT, GBA1, GDF5, GNPAT, GNPTAB, GORAB, GP9, HBB, HEXB, HNF1B, HSD17B4, ISCA2, KCNQ1, KCNQ2, KIF7, KMT2A, L1CAM, LDLR, LIFR, LMNA, MAT1A, MCCC2, MECP2, MEFV, MFN2, MMUT, MTMR2, MYO5B, MYO7A, NAA15, NDUFV1, NF1, NFIX, NKX6-2, NOTCH1, NOTCH3, NPHS1, NPHS2, NSD1, OTC, P4HTM, PACS1, PAH, PCCA, PCCB, PCNT, PDHA1, PGAP3, PIEZO2, PKHD1, PLA2G6, PLK4, POGZ, POLR3A, POMGNT1, PREPL, PRF1, PRODH, PSTPIP1, PTF1A, RETREG1, RPGRIP1, SCLT1, SCNN1B, SERAC1, SHANK3, SIL1, SLC12A1, SLC19A3, SLC25A42, SLC26A3, SLC39A4, SLC7A7, SOX9, SP7, SPART, SPR, SPTAN1, SPTB, SRD5A2, STAT1, TBCE, TBCK, TCOF1, TMC1, TMEM106B, TNNI3, TRIO, TRIP12, TRPV4, TSC1, TTN, TUSC3, VHL, WDR35, WDR4, WDR45B, WDR62, WDR73, ZMIZ1, ZMYND11
